Paper: PMC12428676
Gene lists read by software from the paper's tables and supplementary files (Rummagene). Names were converted to human gene symbols, whatever the organism studied; row order is not kept.

Column: foods-14-03134.nxml-Table_5-Sample
Genes (6): C6, C5, MAB21L3, DIO2, C4A, C2

Column: foods-14-03134.nxml-Table_7-Unnamed_7
Genes (11): CENPX, C4A, ACKR2, C7, C5, C6, C3, UBA7, C2, MAB21L3, DIO2
